Source: Rummagene, which extracts columns of genes from supplementary tables. Genes are given as human symbols even where the study used another organism, and not in the table's order.

Genes (2059): A2M, AAR2, AASS, AATF, ABCC2, ABCF1, ABLIM1, ABO, ABR, ABT1, ABTB1, ACAD8, ACADM, ACADVL, ACAT2, ACE2, ACP2, ACSF2, ACSL1, ACSL3, ACSS1, ACTB, ACTL6A, ACTR1B, ACTR5, ACVR1, ADAM15, ADAM9, ADAMTS1, ADAMTS2, ADAMTS9, ADCY6, ADNP2, ADORA2A, ADRA2A, AEBP2, AFF4, AFG3L2, AFMID, AGAP3, AGO1, AGPS, AHNAK, AIM2, AJUBA, AKAP1, AKAP11, AKAP13, AKAP17A, AKAP8, AKAP8L, AKAP9, AKR1B10, ALAS1, ALDH3A1, ALG11, ALG5, ALOX5AP, ALPK1, ALPL, AMBRA1, AMFR, AMOTL1, ANGEL1, ANGPTL2, ANKDD1A, ANKRD10, ANKRD11, ANKRD22, ANKRD29, ANKRD54, ANKZF1, ANO6, ANP32A, ANTXR2, ANXA2R, ANXA3, ANXA6, AP1S2, AP2A2, AP2M1, AP3B1, AP4M1, APBB1IP, APBB3, APC, APOBEC3A, APOL6, AQP1, AQP9, ARAP3, ARC, ARF6, ARFRP1, ARG2, ARHGAP10, ARHGAP29, ARHGAP32, ARHGAP4, ARHGAP44, ARHGAP9, ARHGDIB, ARHGEF1, ARHGEF10L, ARHGEF15, ARHGEF25, ARHGEF5, ARHGEF7, ARID1A, ARL13B, ARL5B, ARL6IP4, ARL6IP6, ARLN, ARMC5, ARMC6, ARMCX4, ARPC1B, ARRB1, ARRB2, ARRDC2, ASAP2, ASB1, ASB6, ASB8, ASL, ASMTL, ASXL1, ATAD3A, ATAD3B, ATE1, ATF4, ATF6B, ATG16L1, ATG4B, ATG9A, ATOSB, ATP10A, ATP13A3, ATP1A1, ATP1B1, ATP5MG, ATP6AP1, ATP6V0A1, ATP6V0A2, ATP6V0B, ATP6V0C, ATP6V1A, ATP7B, ATP8B2, ATRX, ATXN7L3, AXIN2, B3GALNT2, B4GALT2, B4GALT3, BAALC, BAG3, BAIAP2, BAIAP2L1, BANP, BAP1, BASP1, BBS4, BCAT2, BCKDK, BCL2A1, BCL2L1, BCL2L14, BCL3, BCOR, BCR, BEND7, BEST1, BHLHE40, BIN1, BIN2, BLCAP, BLOC1S1, BPI, BPTF, BRD2, BRD3, BRD4, BRD9, BSDC1, BTN2A2, BTN3A2, BUD13, BZW2, C14orf132, C19orf25, C1D, C1QB, C1QC, C1orf216, C1orf50, C2CD2, C3AR1, C5AR1, C6, C8orf33, C8orf58, CA1, CA12, CAB39L, CABIN1, CACNA1A, CACNA1C, CACNA1E, CALHM2, CALML4, CALR, CAMK1, CAMP, CAMTA2, CANT1, CAPRIN2, CAPZA1, CARD16, CASP4, CASP5, CASP7, CBFA2T2, CBX4, CBX7, CBY1, CC2D1B, CCAR1, CCDC124, CCDC137, CCDC194, CCDC22, CCDC38, CCDC57, CCDC60, CCDC71L, CCDC85C, CCDC86, CCDC88C, CCDC9, CCHCR1, CCL11, CCL18, CCL19, CCL2, CCL3, CCL4, CCL7, CCL8, CCM2, CCR1, CCR2, CCR3, CCR5, CCR9, CCZ1B, CD320, CD37, CD38, CD48, CD53, CD55, CD68, CD69, CD74, CD82, CD8A, CDA, CDC14A, CDC34, CDC37, CDH2, CDHR5, CDK10, CDK11B, CDK4, CDK5RAP2, CDKL2, CDKN2AIP, CEACAM1, CEACAM3, CEACAM6, CENPF, CENPT, CEP112, CEP128, CEP135, CEP250, CEP350, CEP43, CEP68, CEP85L, CERS5, CERS6, CETN1, CFAP276, CFB, CFL1, CFLAR, CGRRF1, CHD4, CHFR, CHI3L1, CHI3L2, CHID1, CHIT1, CHL1, CHLSN, CHMP1A, CHMP6, CHPF, CHPF2, CHRAC1, CIRBP, CIRSR, CISD2, CISD3, CIT, CKLF, CKS1B, CLC, CLCC1, CLCN6, CLCN7, CLDN2, CLDN5, CLEC12A, CLEC12B, CLEC1A, CLEC3B, CLEC4A, CLEC4D, CLEC4E, CLEC7A, CLIC3, CLIP4, CLN3, CLPP, CMC2, CMYA5, CNST, CNTRL, CNTROB, COG1, COG4, COG7, COL12A1, COL16A1, COL4A1, COL6A1, COL9A2, COLGALT1, COMT, COQ8B, COXFA4L3, CPA5, CPAMD8, CPLX2, CPSF7, CR1, CREB3L2, CREBBP, CREBZF, CRELD2, CRIP1, CRISP3, CRTC3, CRY2, CRYAB, CSF2RB, CSF3R, CSNK1D, CSNK2A2, CSNK2B, CSPG4, CSRNP1, CST7, CSTA, CSTB, CTCF, CTDP1, CTDSP2, CTDSPL2, CTF1, CTPS1, CTR9, CTSC, CTSE, CTSL, CTSS, CUL2, CUL9, CWC22, CWC27, CWF19L2, CXCL10, CXCL16, CXCL17, CXCR6, CYB5B, CYB5D1, CYB5R3, CYBB, CYP19A1, CYP1A1, CYP3A5, CYP4F3, CYP51A1, CYP7B1, CYSTM1, CYTIP, DAAM1, DAAM2, DAB2IP, DACT1, DAPP1, DAZAP2, DBNDD1, DCAF13, DCAF15, DCAF16, DCAF5, DCAF7, DCAKD, DCHS1, DCPS, DCUN1D2, DCUN1D3, DDB1, DDB2, DDHD2, DDX10, DDX21, DDX23, DDX42, DDX47, DDX5, DDX55, DDX56, DDX60, DDX60L, DEAF1, DENND2A, DENND3, DENND4C, DENND6A, DEXI, DGKE, DGUOK, DHDDS, DHPS, DHRS9, DHX29, DHX32, DHX9, DIDO1, DISC1, DISP1, DKK3, DLG4, DLL1, DMBT1, DNAAF1, DNAAF3, DNAAF9, DNAJB4, DNAJC11, DNAJC17, DNAJC18, DNAJC19, DNAJC7, DNMT1, DOCK1, DOCK6, DOCK9, DOK2, DOK3, DOK4, DPF2, DPH1, DPH2, DPP7, DSTYK, DTX2, DTX3, DTX4, DUSP1, DUSP10, DUSP7, DVL1, DYNLRB1, DYNLT1, DYRK1A, DYRK2, DYRK3, E4F1, ECSIT, EDC3, EDC4, EDEM3, EDNRA, EED, EEF1A1, EEF2, EFHC1, EGR1, EGR2, EHD4, EHMT1, EIF1B, EIF2AK2, EIF2AK4, EIF2B4, EIF2B5, EIF3A, EIF3B, EIF3D, EIF3G, EIF4E2, EIF4G1, EIF4H, ELAC2, ELK3, ELOB, ELOC, ELP2, EMB, EMC1, EMC9, EMP1, EMP2, EMSY, ENC1, ENDOD1, ENG, ENGASE, ENKD1, ENOSF1, ENPP6, ENTPD6, EP400, EPAS1, EPC1, EPHA4, EPHB4, EPSTI1, ERC1, ERGIC1, ERLEC1, ERO1B, ERP44, ESF1, ETFA, EVI2B, EVI5, EXOC2, EXOSC2, EXOSC3, EXOSC5, EXOSC7, EXOSC8, EZR, F2RL3, F5, F8A1, FAHD2A, FAM131A, FAM135A, FAM13A, FAM13B, FAM162A, FAM168B, FAM174B, FAM199X, FAM20B, FAM20C, FAM219B, FAM32A, FAM53B, FAM8A1, FAR2, FARSA, FASTK, FASTKD2, FASTKD4, FASTKD5, FBLN5, FBN1, FBN2, FBXL12, FBXO31, FBXW5, FCAR, FCER1G, FCGR1A, FCGR2A, FCGR2C, FCGR3A, FCGR3B, FCN1, FCRLA, FDCSP, FEM1C, FES, FFAR2, FGF1, FGFR1, FGL2, FGR, FHIP1B, FHIP2B, FHL3, FIBP, FKBP10, FKBP15, FKBP1A, FKBP7, FLAD1, FLNC, FLOT1, FLYWCH1, FLYWCH2, FOS, FOXJ2, FOXK2, FOXRED2, FPR1, FPR2, FRA10AC1, FREM2, FTH1, FUT1, FYCO1, FZD4, G3BP1, G3BP2, G6PD, GAB4, GABARAP, GABRE, GADD45A, GADD45B, GADD45G, GAK, GALNT15, GALNT18, GALT, GAPT, GAPVD1, GAS6, GATA2, GBA2, GBP1, GBP3, GBP4, GBP5, GCA, GCC1, GCC2, GCFC2, GCH1, GCHFR, GCNT3, GDE1, GDF15, GDPD5, GET4, GFER, GGA1, GGA3, GGCX, GGH, GIGYF2, GIMAP4, GIMAP6, GIMAP7, GINS4, GJC1, GK, GKN2, GLA, GLDN, GLRX, GLT8D1, GMDS, GMFG, GMPPA, GMPR, GNA12, GNB1, GNB5, GNG11, GNG2, GNG5, GNL3, GNLY, GOLGA2, GOLGA3, GOLGA7, GOLGA8A, GOLGB1, GORASP1, GPATCH2, GPATCH3, GPD1L, GPM6B, GPN2, GPN3, GPR141, GPR146, GPR65, GPR84, GPRC5B, GPSM3, GPX1, GPX2, GRAP, GRIPAP1, GRPEL1, GRPEL2, GSK3A, GSS, GTF2B, GTF2F2, GTF2H2, GTF2H2C, GTPBP2, GTSF1, GUCD1, GUK1, HABP4, HACL2, HAMP, HARS2, HBA1, HBA2, HBP1, HCAR1, HCAR2, HCFC1R1, HCK, HCLS1, HCST, HDAC2, HDAC3, HEATR3, HECTD1, HECTD4, HELZ2, HERC2, HERC5, HERC6, HESX1, HEXA, HIF3A, HINFP, HIRA, HIRIP3, HLA-A, HLA-B, HLA-C, HLA-DRB5, HLA-F, HMGCL, HMGN3, HMGXB3, HMOX1, HNRNPC, HOOK1, HOOK2, HP, HPGDS, HPS4, HS1BP3, HS2ST1, HS3ST3A1, HS6ST2, HSBP1, HSDL1, HSH2D, HSPA12B, HSPA2, HSPA8, HSPB6, HTATSF1, HYOU1, ICAM2, ICAM4, ID2, ID3, IDE, IDH2, IDO1, IER2, IFFO1, IFI30, IFI44, IFI44L, IFI6, IFIH1, IFIT1, IFIT2, IFIT3, IFIT5, IFITM1, IFITM2, IFITM3, IFNA6, IFNAR2, IFT43, IGSF6, IKBKG, IL15, IL17C, IL17RA, IL18RAP, IL1A, IL1RN, IL27, IL27RA, IL2RG, ILK, ILKAP, IMP4, IMPDH2, ING2, ING5, INHBE, INMT, INPP5A, INPP5B, INPP5K, INTS1, INTS10, INTS15, INTS4, IPPK, IQCJ-SCHIP1, IQGAP1, IRAK3, IRF2, IRF7, IRF9, ISG15, ISG20L2, ISY1, ISYNA1, ITGA10, ITGB1, ITGB3, ITM2A, ITPA, ITPKB, ITPR1, ITPRIP, ITSN1, JAG1, JAK3, JAKMIP1, JAM3, JMJD6, JUN, JUNB, JUND, KANK2, KANK3, KAT14, KAT5, KATNB1, KAZN, KCNAB2, KCNE1, KCNH7, KCNJ2, KCNJ8, KCNK3, KCNK5, KCTD10, KCTD11, KCTD15, KCTD2, KCTD20, KCTD3, KDM1A, KDM4C, KDM6A, KHDRBS3, KIAA0513, KIAA0930, KIAA1671, KIF3B, KLHDC3, KLHDC4, KLHL24, KLHL3, KLHL33, KLHL42, KLK10, KRI1, KRT81, LAGE3, LAMA2, LAMP3, LARP1, LARP4B, LARP7, LAS1L, LAT, LBH, LCE1C, LCN10, LCN2, LCN6, LCP1, LCP2, LDB1, LDLRAD4, LDLRAP1, LENG1, LETM1, LGALS9, LILRA1, LILRA5, LILRA6, LILRB2, LILRB3, LIMD1, LIN37, LITAF, LMAN2, LMAN2L, LMBR1L, LMNA, LMNB1, LMO2, LONP1, LOX, LPAR6, LPCAT4, LRFN1, LRIG1, LRR1, LRRC1, LRRC32, LRRC47, LRRC57, LRRK2, LRSAM1, LSM4, LSM7, LST1, LTBP3, LTF, LUC7L3, LUZP1, LY6E, LY6G5C, LY86, LY96, LYN, LYRM1, LZTFL1, LZTR1, MADD, MAF1, MAFG, MAFK, MAML1, MAP2K6, MAP2K7, MAP3K13, MAP3K6, MAP4, MAP4K5, MAP7D1, MAPKAPK5, MAPKBP1, MARCKS, MAST2, MAST3, MAT2A, MAT2B, MATCAP1, MBD2, MBIP, MBTD1, MCAM, MCCC2, MCF2L, MCM7, MCTP2, MCTS1, MDC1, MDN1, ME3, MECP2, MEDAG, MEIS1, MEPCE, METTL14, METTL22, METTL23, METTL3, MFAP1, MFGE8, MFHAS1, MFNG, MFSD11, MGAM, MGLL, MGRN1, MIB1, MICAL1, MICAL3, MICALL2, MIER1, MIF4GD, MILR1, MIPOL1, MLH1, MLH3, MLLT10, MLXIP, MMAB, MMP1, MMP24, MMP25, MMP8, MNAT1, MNDA, MOAP1, MOB3C, MOGS, MON2, MORC2, MOV10, MPHOSPH10, MPHOSPH8, MPLKIP, MPRIP, MPST, MPV17, MROH8, MRPL11, MRPL37, MRPL4, MRPL55, MRPS2, MRPS25, MRPS27, MRPS5, MRS2, MS4A7, MSANTD4, MSC, MSMO1, MSRA, MTARC1, MTCH1, MTHFR, MTIF3, MTX1, MUL1, MX1, MX2, MXD1, MXI1, MXRA7, MYC, MYCBP2, MYCT1, MYO1D, MYO1G, MYO9B, MYOM2, MYZAP, MZT2B, NAA35, NAB2, NADSYN1, NAMPT, NAP1L4, NAPA, NARS2, NASP, NAT14, NAT9, NBN, NCALD, NCAM1, NCAPH2, NCF4, NCKIPSD, NCSTN, NDNF, NDOR1, NDRG1, NDRG2, NDST1, NDUFA11, NDUFAF2, NDUFAF5, NDUFS2, NDUFS6, NEBL, NEIL2, NEK9, NELFA, NELFB, NELFE, NES, NEU1, NF2, NFATC2, NFATC3, NFATC4, NFKBID, NFKBIL1, NFRKB, NFX1, NGDN, NGLY1, NIN, NINL, NIPAL3, NLE1, NLN, NLRP1, NLRP8, NME1, NME3, NMI, NMRAL1, NOAZFP, NOD1, NOL10, NOL8, NOP10, NOP16, NOTCH2, NOTCH4, NPC2, NPR2, NPRL2, NPTX1, NR1D2, NR2C2, NR4A1, NSD2, NSUN4, NT5DC2, NTNG2, NUDCD3, NUMA1, NUP188, NUP210, NUP214, NUP54, NUP58, NUP62, NUP88, NUP98, NUPR1, NUTF2, OAF, OAS1, OAS2, OAS3, OASL, OAZ2, ODAD1, OLIG1, OLR1, ORAI1, ORAI2, ORC2, OS9, OSBPL10, OSBPL5, OSBPL8, OSGEP, OTUD3, OTUD7B, OTX1, OXCT1, OXR1, P2RY13, P2RY14, PABPC1, PABPC4, PACSIN3, PADI2, PAGR1, PAIP1, PAK1, PALD1, PALM, PALM2AKAP2, PAMR1, PAN2, PANK4, PARP2, PARP3, PARP9, PATL1, PAWR, PCBP4, PCDH12, PCGF3, PCGF5, PCID2, PCNT, PCSK6, PDCD11, PDE2A, PDE4B, PDE4DIP, PDE8B, PDE9A, PDGFRL, PDK4, PDLIM2, PDRG1, PDXK, PDZD11, PELI1, PER1, PER3, PEX26, PEX5, PFKL, PFN1, PGF, PGLYRP1, PHC2, PHF11, PHF13, PHIP, PHLDA3, PHLDB1, PHLPP1, PHLPP2, PHRF1, PI4K2B, PIAS1, PIAS2, PIAS3, PIEZO1, PIGR, PIH1D1, PIK3AP1, PIK3IP1, PIK3R4, PILRA, PILRB, PIM2, PIN4, PISD, PITPNB, PITRM1, PJA1, PKIA, PKLR, PKN1, PKP2, PLA2G15, PLAC8, PLAGL1, PLAT, PLBD1, PLCD1, PLCE1, PLCG1, PLD3, PLEK, PLEKHA5, PLEKHF2, PLEKHG3, PLEKHJ1, PLEKHM1, PLEKHM2, PLEKHO1, PLK2, PLLP, PLOD2, PLP2, PLXNA2, PLXNB1, PML, PMM2, PMPCA, PMPCB, PNPT1, PODXL, POFUT1, POFUT2, POGLUT2, POGLUT3, POLA1, POLA2, POLE, POLR1E, POLR2G, POLR2K, POLR3C, POM121C, POMT2, POP5, POPDC3, POR, POU2AF1, POU6F1, PPARA, PPFIBP2, PPIG, PPIL3, PPM1F, PPM1M, PPP1R13B, PPP1R14B, PPP1R16B, PPP1R3C, PPP2R5B, PPP2R5D, PPP3R1, PPP6R2, PPT1, PPTC7, PRDM15, PRELID1, PRG2, PRICKLE2, PRIM1, PRIM2, PRKAB1, PRKACA, PRKAG2, PRKAR2A, PRKAR2B, PRKCZ, PRKX, PRMT1, PRPF39, PRR14L, PRR3, PRRC2B, PRRG1, PRSS16, PSEN1, PSENEN, PSG8, PSMA4, PSMB1, PSMC1, PSMC3, PSMD2, PSMD4, PSMD8, PSME3, PSTPIP2, PTBP2, PTCD3, PTDSS2, PTGES2, PTGIS, PTK2B, PTK7, PTMS, PTPN13, PTRH1, PUF60, PUS1, PUSL1, PVR, PWP2, PWWP2A, PXDN, PXN, PYCR2, PYGO2, QSOX1, QSOX2, R3HCC1, R3HDM4, RAB10, RAB11B, RAB11FIP3, RAB14, RAB15, RAB18, RAB1A, RAB2A, RAB34, RAB4A, RAB5C, RAB7A, RAB8A, RAB8B, RABGAP1L, RABGGTA, RABL6, RAC2, RAD54L2, RAE1, RAI2, RALA, RALBP1, RALGDS, RANBP10, RANBP3, RAP1GDS1, RAPGEF1, RAPGEF3, RASA3, RASD2, RASIP1, RASL11A, RASL12, RASSF1, RBFA, RBM10, RBM19, RBM28, RBM33, RBM41, RBM5, RBM6, RBP4, RBX1, RCAN1, RCC2, RCN2, RCOR1, RDX, RECK, REEP5, REEP6, RENBP, REPS2, REST, REV3L, RFC1, RFT1, RFX1, RFXANK, RGL4, RGS12, RGS18, RGS4, RHBDD2, RHBDF1, RHOA, RHOC, RHOH, RIC8B, RIGI, RIOK2, RIPK1, RMDN1, RMND5B, RNASE2, RNASE3, RND1, RND3, RNF113A, RNF123, RNF144A, RNF167, RNF168, RNF185, RNF19B, RNF216, RNF31, RNF40, RNF41, RNMT, ROBO3, ROBO4, RP2, RPAP2, RPH3A, RPIA, RPL10, RPL13, RPL18, RPL3, RPL36, RPL36AL, RPL41, RPL7A, RPL7L1, RPL8, RPLP0, RPRD1A, RPS19BP1, RPS28, RPS3, RPS3A, RPS5, RPS6KA2, RPS6KB2, RPSA, RRAD, RRP7A, RRP9, RSAD1, RSAD2, RSF1, RTKN2, RTN3, RTN4, RTP4, RUFY3, RUNX1, RXRB, RYBP, S100A11, S100A12, S100A13, S100A8, S100A9, S100P, S100PBP, S1PR2, SAA1, SAAL1, SAFB, SAMD9, SAMD9L, SAMSN1, SBNO1, SCAMP4, SCAP, SCARB1, SCCPDH, SCP2D1, SDF2, SDHAF1, SEC23IP, SEC31B, SEC63, SELENBP1, SELENOS, SELL, SEMA3B, SEMA3F, SEMA6B, SEMA6D, SENP3, SEPHS1, SEPSECS, SERF2, SERGEF, SERPINA1, SERPINB6, SERPINB9, SERTAD1, SERTAD3, SERTAD4, SESN2, SEZ6L2, SF3A2, SF3B4, SF3B5, SFN, SFRP4, SFT2D1, SFTPA1, SFTPA2, SFTPC, SGCA, SGCZ, SGK1, SGMS1, SGSH, SGSM2, SGSM3, SGTA, SH3BGRL3, SH3BP5, SH3PXD2B, SH3RF1, SH3TC1, SH3YL1, SHC2, SIAH2, SIDT2, SIGLEC14, SIGLEC5, SIGLEC7, SIGMAR1, SIL1, SIN3B, SIRAL1, SIRAL2, SIRPB1, SIRT1, SIRT5, SIVA1, SKIC2, SLAMF7, SLC15A3, SLC22A23, SLC25A21, SLC25A23, SLC25A29, SLC25A3, SLC25A36, SLC25A4, SLC25A44, SLC26A6, SLC26A8, SLC27A2, SLC30A4, SLC30A7, SLC30A9, SLC35A3, SLC35B2, SLC35F2, SLC35G2, SLC38A5, SLC39A3, SLC39A8, SLC41A3, SLC43A1, SLC44A2, SLC4A1AP, SLC5A7, SLC6A20, SLC6A4, SLC6A8, SLC9A1, SLC9A8, SLC9B2, SLFN12L, SLK, SLPI, SLU7, SLX9, SMAD1, SMAD3, SMAD4, SMAD7, SMAP2, SMARCA5, SMARCB1, SMARCE1, SMC3, SMG5, SMG6, SMIM3, SMOC1, SMPD4, SMTN, SNAI1, SNAPC2, SNED1, SNIP1, SNRNP35, SNX11, SNX21, SNX25, SOCS7, SON, SOS1, SOWAHC, SP110, SP140, SP140L, SPAG6, SPARCL1, SPART, SPATA16, SPECC1, SPG7, SPHK1, SPI1, SPRED1, SPRR2E, SPRYD3, SPRYD7, SPSB3, SPTLC2, SPTY2D1, SRBD1, SRCAP, SREK1, SRGN, SRL, SRP19, SRP54, SRP72, SRSF10, SSBP4, SSH1, SSH2, SSNA1, ST3GAL3, ST6GAL2, ST6GALNAC2, ST6GALNAC4, STAP1, STAP2, STARD10, STARD3, STARD5, STARD9, STAT1, STAT2, STAT4, STC1, STC2, STK16, STK24, STK40, STOM, STON2, STRIP1, STRN4, STUB1, STX11, STXBP6, SULT1A1, SULT1B1, SUN2, SUPT6H, SURF1, SURF6, SVIP, SYAP1, SYN1, SYNE1, SYT11, TACC1, TAF1, TANC1, TAOK3, TARBP2, TARP, TARS2, TASL, TBC1D16, TBC1D17, TBC1D2, TBC1D2B, TBC1D9, TBCD, TBCEL, TBK1, TBKBP1, TBP, TBX2, TBX4, TCERG1, TCF12, TCF19, TCF21, TCF25, TCF7L1, TCN1, TDRD7, TEAD3, TECPR1, TEF, TEK, TET2, TEX101, TEX264, TFEC, TFIP11, TGFBR1, TGFBR2, THAP2, THAP5, THAP7, THBS3, THEM4, THOC6, THRB, THTPA, TIMM10, TIMM10B, TIMM23, TIMM29, TIMM44, TIMM8B, TIMM9, TIMP3, TJAP1, TLE1, TLE3, TLE4, TLE5, TLR1, TLR7, TM2D3, TMBIM1, TMEM125, TMEM141, TMEM154, TMEM160, TMEM176B, TMEM208, TMEM243, TMEM255B, TMEM39B, TMEM50A, TMEM51, TMEM71, TMEM88, TMOD1, TMPRSS2, TMT1B, TNF, TNFAIP6, TNFRSF14, TNFRSF25, TNFSF10, TNFSF13B, TNFSF14, TNFSF8, TNIK, TNIP2, TNIP3, TNNC1, TNS1, TNXB, TOE1, TOM1L2, TOMM34, TOP2A, TOP3A, TOR1A, TOR1AIP1, TOR1B, TOX, TPCN1, TPD52L2, TPM4, TPP1, TPSAB1, TPSB2, TPST1, TRABD, TRAF2, TRAF3, TRAF5, TRAK1, TRAK2, TREM1, TREML4, TRIM11, TRIM21, TRIM22, TRIM38, TRIM5, TRIM59, TRIP10, TRIP11, TRIP12, TRIT1, TRMT1, TRMT11, TRMT44, TRMT61A, TRMU, TRNAU1AP, TRPA1, TRPC6, TRRAP, TRUB2, TSC1, TSEN54, TSFM, TSLIG3A, TSPAN18, TSR1, TSSC4, TTC14, TTC33, TTC7A, TTF1, TTL, TUBA1A, TUBA1C, TUBA4A, TUBGCP2, TUBGCP3, TUBGCP6, TWF2, TXNDC11, TYROBP, TYSND1, TYW2, UBAP2, UBAP2L, UBC, UBE2F, UBE2G2, UBE2J2, UBE2L6, UBE2O, UBIAD1, UBL4A, UBXN1, UBXN7, UCK1, UCP2, UGGT2, ULK3, UNC13B, UNC45A, UNC5B, UPF1, UPK3B, UQCRC1, URB1, URGCP, UROD, USB1, USP13, USP15, USP19, USP20, USP30, USP31, USP36, USP40, USP48, USP54, USP9Y, UTP6, VAPB, VASP, VHL, VKORC1L1, VOPP1, VPS11, VPS13D, VPS16, VPS18, VPS39, VPS54, VPS8, VSIG10, VSIG10L, VSIG2, VSTM4, VWA7, VWF, WAS, WASHC4, WDR13, WDR37, WDR5, WDR74, WDR75, WDR91, WHR1, WIPF1, WIPI1, WNT7B, WRAP73, XAB2, XAF1, XCR1, XPC, XRCC6, XRN1, XYLT1, YIF1A, YIPF1, YJU2B, YPEL3, YWHAE, YWHAZ, ZBP1, ZBTB10, ZBTB24, ZBTB34, ZBTB44, ZBTB46, ZBTB47, ZBTB5, ZC3H11A, ZC3H18, ZC3H6, ZC3H7A, ZC3HAV1, ZC3HC1, ZCCHC14, ZCCHC24, ZCCHC7, ZCCHC9, ZDHHC14, ZDHHC19, ZDHHC5, ZDHHC7, ZFAND2B, ZFTRAF1, ZFYVE19, ZFYVE27, ZGPAT, ZHX3, ZKSCAN5, ZMYM2, ZMYM6, ZMYND19, ZMYND8, ZNF10, ZNF133, ZNF155, ZNF160, ZNF197, ZNF25, ZNF250, ZNF263, ZNF264, ZNF282, ZNF3, ZNF318, ZNF333, ZNF337, ZNF343, ZNF366, ZNF385A, ZNF394, ZNF395, ZNF407, ZNF419, ZNF440, ZNF451, ZNF497, ZNF503, ZNF513, ZNF583, ZNF585B, ZNF589, ZNF593, ZNF622, ZNF687, ZNF700, ZNF76, ZNF761, ZNF766, ZNF804B, ZNF805, ZNF814, ZNF83, ZNF841, ZNF862, ZRSR2, ZSCAN18, ZSCAN29, ZSWIM7, ZSWIM8, ZYG11B, ZZEF1
Column: elife-61981-supp5.xlsx-labs-symbol_ncbi
Caption: First, the number of laboratories working on ignored genes was quite small prior COVID-19 (**Supplementary file 5**)  Number of laboratories working on individual genes, identified within one of the four genome-wide datasets, between 2006 and 2015

Genes (48): B4GALT2, CCDC86, CCR1, CEP250, CEP68, CLIP4, CUL9, DNAJC11, DNMT1, EIF2AK4, EIF4E2, EXOSC8, FAM8A1, FYCO1, G3BP2, GFER, GNG5, GOLGA3, HECTD1, HIRA, HMOX1, KDM1A, LDB1, LTF, MFGE8, MPHOSPH10, MTCH1, MYCBP2, OAS1, OAS2, OAS3, PDE4DIP, PIAS2, PLOD2, PSME3, RAB8A, SBNO1, SMG5, ST3GAL3, TIMM10, TIMM10B, TUBGCP2, TUBGCP3, UGGT2, VPS11, VPS39, ZC3H7A, ZNF318
Column: elife-61981-supp3.xlsx-stable_3_multi_hitters-symbol_ncbi
Caption: see Methods. 48 genes are identified in two of the four different genome-wide datasets (**Supplementary file 3**)  Implicated host genes identified by multiple genome-wide studies

Genes (16): CCHCR1, CCR1, CCR2, CCR3, CCR5, CCR9, CXCR6, FYCO1, IFNAR2, LZTFL1, OAS1, OAS2, OAS3, SLC6A20, TCF19, XCR1
Column: elife-61981-supp2.xlsx-repeated_gwas-symbol_ncbi
Caption: gene, Leucine zipper transcription factor-like protein 1 (LZTFL1), was identified in all three comparisons (**Supplementary file 2**)  Identification of genes through multiple GWAS comparisons

Paper: PMC7685703
